Paper: PMC10214392
Gene lists read by software from the paper's tables and supplementary files (Rummagene). Names were converted to human gene symbols, whatever the organism studied; row order is not kept.

Column: mmc2.xlsx-D4_P1_population-Unnamed_1
Caption: VEC+ population (D4 P1 population) following D2-4 DOX treatment (Figures 5B and 5C and **Data S1**)  Data S1. Differentially expressed genes in hemogenic subsets and NK cells generated from hPSC with and without SOX18-enforced expression, related to Figure 5
Genes (14): AGAP2, ANKRD1, ARHGAP30, CD244, EGR1, HCLS1, KCNK6, LZTS1, MX1, PBXIP1, PDCD4, RAB13, SOX18, WNT11

Column: mmc2.xlsx-D8_P1_population-Unnamed_1
Genes (188): AFP, ANKRD1, ANKRD10, ANKRD12, ANKRD36B, ANKRD36C, ARHGEF25, ARID4B, ARL4C, ATG16L2, ATP10A, BHLHE40, BTG1, C11orf21, CACNG8, CCL4L2, CCNL1, CCNL2, CCZ1B, CD3G, CD69, CDCP1, CDH11, CDK11A, CDK11B, COL3A1, COL4A1, COL5A2, COL6A1, COL7A1, CRMP1, CRYM, CSRNP1, CXCL8, CYP1B1, CYTH2, DDIT4, DDX55, DDX60, DDX60L, DHX58, DOCK9, DTX3L, DUSP1, DUSP6, DYNC2I1, EDIL3, EGR1, EGR2, EGR3, EIF2AK2, EIF5B, ENO2, EPSTI1, ESM1, FAM107B, FAM219B, FGA, FGB, FN1, FOS, FOSB, GADD45B, GAP43, GIMAP4, GIMAP8, GIPR, GNLY, GOLGA8A, GOLGA8B, GZMA, GZMB, HAPLN1, HAS2, HEG1, HELZ2, HEY1, HLA-B, ID1, ID2, ID3, IER2, IER3, IFI16, IFI6, IFIT1, IFIT2, IFIT3, IGFBP5, IRF7, ISG15, ITGA1, ITGB7, JUN, JUNB, KLF10, KLF2, KLF4, KLF6, KRCC1, KRT19, LARP7, LENG8, LIFR, LPL, LRP1, LUC7L3, MAF, MAFF, MAT2A, MCL1, MFSD6, MMP9, MNS1, MPZL2, MT-ND6, MX1, NDUFA12, NES, NFKBIA, NKTR, NOP58, NSRP1, OAS1, OAS2, OAS3, OASL, PARP14, PARP9, PCDH10, PCDH17, PGGHG, PLK2, PNISR, PNN, PPP1R15A, PRG2, PRSS23, PSIP1, PSMB8, PTPRC, RASGRP2, RBM25, RGS1, RHAG, RHOB, RPL22L1, RPL41, RSRP1, RUNX3, RWDD1, SAMHD1, SCHIP1, SERPINB9, SGK1, SH2B1, SKAP1, SLTM, SMAD7, SOST, SOX18, SOX7, SPRY2, SRSF11, SYF2, THBS1, THOC2, TIGAR, TIPARP, TLCD2, TNFAIP3, TRIM25, TSC22D3, TTC14, TTLL3, TTR, TXN, UPF3B, USP18, WNT11, WSB1, WWTR1, XAF1, XPA, ZC3H13, ZCRB1, ZFP36, ZNF331

Column: mmc2.xlsx-Day_8_P2_population-Unnamed_1
Genes (77): ANXA1, CCDC80, CD93, CDH11, CDH5, CGNL1, CITED2, CMPK2, COL11A1, COL25A1, COL27A1, COL6A2, CORO2A, DDIT4, DDX60, DDX60L, DGKI, DOCK10, DTX3L, DYSF, ECSCR, EGR3, EIF2AK2, EPSTI1, ERBB3, FRAS1, GAB2, GBP2, GJA5, H2AC6, H2BC12, HBD, HBE1, HEG1, HERC6, HMGCS1, HMGN5, HNRNPA2B1, HNRNPA3, HNRNPC, HOXB9, IFI16, IFI6, IFIT1, IFIT3, IFIT5, IGFBP5, ISG15, LIPG, LMO4, MALT1, MX1, NRG1, NUCLEOLIN, OAS3, PARP14, PARP15, PARP9, PPIC, RAB13, RAB27B, RCSD1, RRM2, SELP, SLA, SLC25A30, SMTNL1, SNRPD1, SOX18, SYNPO, THBS1, TLR4, TRIM25, TRIM34, TXK, VWA5A, ZEB1

Column: mmc2.xlsx-NK_cells-Unnamed_1
Genes (694): ABCA1, ACHE, ACIN1, ACO1, ACSL3, ACY1, ADAM15, ADAMTS6, ADAMTSL4, ADGRB2, ADGRG1, ADIPOR1, AEBP1, AFMID, AGAP1, AGAP4, AGFG1, AGK, AHNAK, AK4, AKAP12, ALAD, ALG8, AMIGO2, ANGEL1, ANKS1A, ANKZF1, ANP32A, ANP32B, AP1AR, AP2A1, AP3M2, APBA2, APOBR, AQP3, ARCN1, ARFGEF2, ARG2, ARHGAP21, ARHGAP30, ARHGEF17, ARHGEF25, ARHGEF40, ARID5B, ARK2N, ARL15, ARL2, ARL8A, ARL8B, ARMC5, ARRDC4, ARVCF, ASPNAT, ATN1, ATP23, ATP8B1, B3GALNT2, BACE1, BAG3, BAG5, BAHCC1, BBOF1, BBS1, BEND3, BET1, BLOC1S1, BMAL2, BMERB1, BNC2, BNIP3L, BRCC3, BRPF3, BTG3, BTK, C12orf75, C16orf46, C1orf226, C1orf50, C2orf68, C3orf18, C6orf52, C8orf58, C9orf40, C9orf72, CACTIN, CAMTA1, CAPN15, CARD10, CAVIN1, CCDC107, CCDC12, CCDC14, CCDC3, CCDC7, CCDC74A, CCHCR1, CCL3, CCM2, CCNF, CCSER2, CD1C, CD276, CD320, CD79B, CDC14B, CDC20, CDCA4, CDCA7, CDK11A, CDK11B, CDK17, CEACAM21, CEBPB, CEBPZOS, CENPB, CEP78, CERCAM, CFAP263, CFDP1, CFL2, CHAC1, CHMP2A, CHN1, CHPT1, CHRNA5, CHTOP, CLIC4, CLOCK, CLU, CNN3, CNTROB, COA4, COBLL1, COL16A1, COL24A1, COL27A1, COL4A5, COL7A1, COL9A3, COPS6, COX5A, CPNE8, CPVL, CREG1, CRELD1, CRY1, CSF1, CSPG4, CTDSPL, CTSL, CTSZ, CTTNBP2, CUEDC1, CXCR4, CXCR5, CYTH2, DAPK1, DBP, DCAF12, DCUN1D3, DDR1, DESI1, DGCR6, DHRS4, DHX34, DIP2B, DLK1, DMXL1, DNAJC16, DNM1, DOCK1, DOCK6, DOCK7, DOK4, DSG2, DUSP19, EBNA1BP2, EEF1AKMT1, EEF1G, EEIG1, EFHC2, EGLN3, EHBP1L1, EIF1AY, ELAVL1, ELOVL7, EML2, EMP1, ENC1, ENGASE, ENKD1, ENO1, ENO2, ENTPD5, EPB41L5, EPDR1, EPG5, EPHB4, EPOR, ERICH1, ERO1B, ERP29, ETFB, EXO1, FAAP24, FAM114A1, FAM124B, FAM229B, FAM50A, FAM53C, FBL, FBXO28, FDPS, FEM1C, FERMT2, FGF2, FHL3, FKBP2, FMC1, FOSL1, FOXO4, FOXRED2, FRAS1, FRAT2, FSCN1, FUS, FUZ, GAB2, GADD45GIP1, GALNT7, GCNT2, GDF15, GDPD1, GIN1, GIPR, GJC1, GKAP1, GOLGA6L9, GOSR2, GPAA1, GPD2, GPLD1, GPR83, GPT2, GRB10, GRIN2D, GRK4, GTF2IRD1, GTPBP3, H1-0, H4C5, HBEGF, HDLBP, HDX, HIF1A, HIRIP3, HMBS, HMGCL, HNRNPH3, HOMER1, HS3ST3A1, HS6ST1, HSCB, HSD17B7, HSPA1B, HSPA2, HSPA4L, HSPG2, HYAL3, HYI, IBA57, ICOSLG, ID3, IER5L, IFTAP, IGSF3, IL1B, IL32, IMMP2L, INSR, IPO11, IRF3, IRF6, IRF8, ISYNA1, ITGA7, JAZF1, JKAMP, JPH2, JUP, KANSL1L, KATNAL1, KCNJ14, KCNK6, KCTD12, KDELR3, KDM3A, KDR, KDSR, KIF24, KLC4, KLF10, KLF3, KLF7, KLHDC10, KLHL11, KLHL7, KLHL8, KRI1, LAMB1, LAS1L, LCA5, LCLAT1, LDLRAD3, LEPR, LFNG, LIPT1, LMO4, LNX1, LONRF3, LOXL3, LRIG1, LRRC40, LRRC41, LTB, LTBP1, LYRM1, MAFG, MAGEF1, MAGI3, MAP1A, MAP2K2, MAP3K11, MAPKBP1, MATK, MAZ, MCM5, MCM8, MCTS2, MCU, MEA1, MELTF, MEN1, METAP1D, METTL26, METTL3, MFN1, MIPOL1, MLLT11, MNT, MORN2, MORN4, MPIG6B, MRPL23, MRPL35, MRPS18B, MRPS6, MTBP, MTCH2, MTG2, MTHFD1L, MTM1, MYL5, MYO1D, MYZAP, MZT1, N4BP3, NACC1, NAV1, NBL1, NBPF14, NBPF3, NCAPD3, NCS1, NDRG2, NDUFB10, NDUFB8, NDUFS2, NDUFS4, NDUFV2, NEK7, NFAT5, NGLY1, NLN, NLRP1, NOB1, NOS1AP, NPIPB12, NPTN, NR6A1, NREP, NRSN2, NUDT15, NUDT16, NUDT19, NUP205, NXF3, OBSCN, ORMDL2, OSCP1, OTUD6B, P3H3, PACSIN3, PAGR1, PAIP2B, PAK2, PALM, PALM2AKAP2, PARM1, PARP6, PBXIP1, PCBP3, PCDHA10, PCGF6, PDIA5, PET100, PEX11B, PEX5, PFDN5, PFKL, PHAF1, PHGDH, PIAS4, PICK1, PIM2, PKIG, PLA2G12A, PLAU, PLD4, PLEKHA5, PLEKHG2, PLEKHG5, PLGLB2, PLIN2, PLK2, PLK4, PLTP, PMP22, PMS2, PNMA8A, PNPLA3, POLE3, POLR2I, POLR2M, POLR3B, PPFIA4, PPP2R1B, PPP2R3A, PRDM5, PRICKLE1, PRICKLE3, PRIM1, PRKACA, PRKRA, PRKRIP1, PRPS1, PRX, PRXL2A, PSKH1, PSMB2, PSME3, PSTK, PTGS2, PTMA, PTPN13, PUM2, QKI, QTRT1, RAB13, RAP1GAP2, RASAL2, RASGRP2, RASGRP4, RASSF8, RBBP7, RBM10, RBM6, RC3H1, RCHY1, RCL1, RCN3, RDH10, RERE, RETSAT, REXO2, RFX5, RGL2, RGPD2, RGPD8, RIN1, RNF38, RNFT1, RNLS, RPGRIP1L, RPL11, RPL18A, RPL32, RPL34, RPL35A, RPL36, RPL36A-HNRNPH2, RPL36AL, RPRD1B, RPS18, RPS9, RUMY2, RUMY3, SALL2, SAMD13, SAMD4B, SAR1B, SCD, SCMH1, SCML2, SDCCAG8, SEC23A, SEC61G, SELENON, SERPINB8, SERPINB9, SETD1B, SFMBT1, SH2D4B, SHOC2, SIAE, SIPA1L1, SIPA1L2, SKA3, SLC16A3, SLC25A34, SLC25A37, SLC25A42, SLC25A44, SLC27A2, SLC37A4, SLC38A10, SLC3A2, SLC41A1, SLC4A11, SLC7A1, SLC7A11, SLC7A7, SLC7A8, SMAD6, SMAGP, SMIM19, SMPD4, SNRNP35, SNX24, SOAT1, SOX12, SOX18, SOX8, SPINK2, SPNS2, SPPL2B, SRCAP, SREBF1, SRGAP2C, SRPRB, SSPN, ST20-MTHFS, STAR, STBD1, STING1, STK35, STON1, STYX, SUCNR1, SUPT4H1, SURF6, SV2A, SYNGR1, SYTL4, TAF11, TAF15, TAF1D, TAF4, TAF4B, TAF9, TAL1, TAMALIN, TAOK1, TASP1, TBC1D20, TBC1D30, TBCEL, TBXAS1, TC2N, TCTN3, TEN1, TERF2, TFAP4, TGFB1, TGFBR3, THRA, TICRR, TIGD5, TIGD6, TIGIT, TIMM8A, TIMM8B, TIPE1, TKT, TLN2, TMED7-TICAM2, TMEM154, TMEM231, TMEM237, TMEM64, TMEM88, TMEM8B, TMEM9, TMEM91, TMSB15A, TNFRSF10B, TOMM7, TONSL, TRIB1, TRIB3, TRIM56, TRIM6, TRPC1, TSEN15, TSNARE1, TSPAN13, TSR2, TTI1, TUBA1A, TUBB3, TUT1, TVP23C-CDRT4, TWNK, TXNIP, TXNRD3, UBE2G1, UBE2O, UGCG, UNC119B, USB1, USP30, USP40, USP51, UTP11, VASH1, VBP1, VEGFA, VGLL4, VMP1, VSIG10, VSIG10L, WASF1, WDR5, WNK3, WTIP, XPNPEP2, XPOT, XRCC4, YES1, YTHDF1, YY2, ZBED6, ZBED8, ZBTB11, ZC2HC1C, ZC4H2, ZDHHC11, ZDHHC9, ZFAND5, ZFAND6, ZFP69, ZNF112, ZNF195, ZNF223, ZNF282, ZNF292, ZNF322, ZNF33A, ZNF33B, ZNF391, ZNF395, ZNF396, ZNF483, ZNF513, ZNF517, ZNF608, ZNF665, ZNF703, ZNF708, ZNF74, ZNF771, ZNF92, ZSWIM6, ZSWIM9
